Paper: PMC9485709
Source: Rummagene, which extracts columns of genes from supplementary tables. Genes are given as human symbols even where the study used another organism, and not in the table's order.

Column: 6856768.f2.docx-0-Supplemental_Table_1_Primers_used_throughout_this_study
Caption: Supplemental Table 1. Primers used throughout this study  Click here for additional data file
Genes (8): TERT, TP53, MRE11, TPP1, MKI67, CLN8, CLN3, BCL2
